Source: Rummagene, which extracts columns of genes from supplementary tables. Genes are given as human symbols even where the study used another organism, and not in the table's order.

Genes (849): ABCA13 ABCB6 ABCC6 ABTB3 ACAD10 ACADS ACSS3 ACTG2 ACVR1B ADAM12 ADAM19 ADAMTS1 ADAMTS14 ADAMTS4 ADAMTS5 ADAT2 ADCK2 ADCY3 ADCY7 ADCY8 ADD2 ADGRA2 ADGRD1 ADGRG1 ADGRV1 ADI1 AGAP4 AKAP10 AKIRIN1 AKR1C1 ALDOA ALG13 AMH ANGPTL2 ANKRA2 ANKRD54 ANKRD9 ANXA2 ANXA2R ANXA4 AOC3 APC2 APCDD1 AQP1 ARAP1 ARHGAP39 ARHGEF6 ARK2C ARMC9 ARMH3 ARSL ASCL1 ASPH ASPNAT ASTE1 ATP1A2 ATP2A1 ATP6V0C AXIN2 B3GALNT1 B4GALNT3 B4GALT1 BAALC BAIAP3 BCAP31 BCKDHB BCL6 BEX1 BGN BHLHE22 BHLHE40 BRME1 BSCL2 BTBD17 BTG2 C1QL4 C1QTNF3 C1orf216 C1orf226 C22orf23 C8orf88 CABP7 CACHD1 CALHM5 CAMK1D CAMK2D CAMSAP3 CAP2 CAPRIN2 CARS1 CASQ2 CBLN1 CCDC127 CCDC157 CCDC177 CCDC85C CCDC88C CCNB3 CCND3 CD248 CD83 CDH11 CDH2 CDH20 CDH3 CDK18 CDK8 CDKN2C CDO1 CDR2 CDYL CEMIP CEP44 CFAP184 CFAP57 CFL2 CHKA CHMP1A CHRD CHRNB1 CHRNB2 CHST6 CIBAR1 CILP CIMIP5 CIPC CLBA1 CLDN4 CLMN CLTCL1 CMTM7 CNKSR3 CNPY1 CNTLN COL12A1 COL14A1 COL15A1 COL16A1 COL1A1 COL1A2 COL22A1 COL3A1 COL5A1 COL5A2 COL6A2 COL6A3 CORO6 CORO7 COXFA4L2 CPNE1 CPNE5 CPXM1 CREB5 CRELD1 CRHR1 CRIP1 CSRP1 CSTPP1 CTDSPL CTSF CTSO CTXN1 CUEDC1 CUX2 CXCL12 CXCR4 CXXC1 CYB561 CYB561D1 CYB5D2 CYBA CYYR1 DAAM2 DCC DCN DDR1 DDX3Y DEPTOR DHX9 DIO3 DIS3L2 DISP3 DLC1 DLL3 DNAAF19 DNAJA1 DNAJC15 DPP6 DPYSL5 DRAXIN DRC4 DRC9 DSCAML1 DSP DTX3L DUSP1 DYNLL2 DYNLRB2 DYSF ECM1 EDNRA EFCC1 EFEMP2 EFHB EFNA1 EFNB3 EGLN3 EHBP1L1 EHD2 EIF2AK3 EIF2D ELK1 ELN EMILIN1 ENG ENO3 EOGT EPB41 EPB41L2 EPHB1 EPHB2 ERFE ETS2 EXOC3L1 EYA1 F2RL1 FABP5 FAHD2B FAM114A1 FAM13B FAM149A FAM161B FAM167A FAM174A FBXO17 FBXW4 FCHO1 FERMT2 FGFR4 FHL2 FILIP1 FILIP1L FKBP9 FLNC FNDC10 FOXC1 FOXJ1 FOXN3 FOXO6 FOXRED2 FRA10AC1 FST FUCA1 FUT4 FXR1 GAL3ST1 GALC GALNT17 GALNT7 GAP43 GATA3 GCHFR GDAP1 GDF15 GFOD2 GFRA1 GLB1L2 GLI4 GLIPR2 GLMP GLT8D2 GNPDA1 GPD2 GPNMB GPX7 GRAMD2B GRB10 GREB1 GRK5 GRM1 GSDMB GSTK1 GSTM4 GSTZ1 GUCD1 H1-0 H3C14 H3C15 HACL1 HAS2 HCN4 HEY1 HIC2 HIF3A HM13 HNRNPM HOXD9 HPDL HPS1 HRC HRH3 HS6ST1 HS6ST2 HSD11B2 HSD17B12 HSFX1 HSPB1 HYLS1 IAH1 IER2 IER3 IFITM3 IFT22 IGF2 IGFBP3 IGFBP7 IGFBPL1 IL11RA IL13RA2 IL17RC ILDR2 IMPA2 IMPDH2 INA INF2 INKA2 INPP1 INSIG1 IP6K1 IQCK ISLR ISLR2 ITGA1 ITGA11 ITGA7 ITGAV ITM2A JAKMIP3 JDP2 KANK4 KATNBL1 KCNAB1 KCNC3 KCNIP1 KCNIP3 KCNJ6 KCNQ1 KCNQ2 KCTD1 KCTD17 KHDRBS1 KHDRBS3 KIF16B KIRREL2 KLF10 KLF8 KLHL13 KLHL26 KLLN KRT8 KYAT3 L1CAM L3HYPDH LAMA2 LAMA4 LAMB1 LAPTM4A LDB3 LEF1 LEPR LGALS1 LGALS8 LITAF LMX1B LONRF3 LOXL2 LRCH1 LRP2 LRRC10B LRRC4 LRRC4B LRRN1 LRWD1 LTBP1 LTBP2 LUM LY6H MAB21L2 MAMSTR MAOA MAOB MAP1LC3A MAP3K13 MAP6 MAPK10 MAPK15 MAPK8IP2 MARCKSL1 MBP MCAT MCC MDFI MELTF MET MFAP4 MGARP MIDEAS MLLT1 MMP14 MOB3A MPND MSX2 MT-ATP6 MT-ATP8 MT-CO1 MT-CO3 MT-CYB MT-ND2 MT-ND3 MT-ND4 MT-ND4L MT-ND5 MT-ND6 MUC12 MVP MXRA5 MXRA8 MYC MYH3 MYL9 MYO7A MYOM1 N4BP2L1 NAA40 NABP1 NBPF1 NBPF3 NCKAP5 NCOA5 NDRG4 NDUFAF7 NEDD9 NEK9 NEURL1B NEUROD2 NEUROD6 NFASC NFKBIZ NIBAN1 NLGN3 NME3 NME5 NMNAT2 NNMT NOD1 NOVA1 NOVA2 NOX4 NPM3 NPR2 NPTX1 NR1H3 NR2F1 NRBP2 NRIP2 NSMCE1 NTN1 NTN4 NTNG2 NTRK1 NUDT12 NUDT16 NUTM2D OLFML2A OLFML2B OLFML3 ORAI2 OSBPL10 OSBPL6 OTUD3 OXSM P3H2 P4HA1 P4HA2 PABIR2 PACSIN1 PADI2 PALD1 PAM PAN2 PANK2 PAPPA PARP9 PAX3 PAX5 PAX7 PAX8 PBX1 PCBD1 PCCA PCDH8 PCDHA10 PCDHB12 PCDHB15 PCDHB8 PCDHGA10 PCDHGB4 PCDHGC3 PDE6B PDGFA PDK1 PDLIM3 PDLIM4 PDZD4 PEG10 PENK PET117 PFKFB3 PGBD2 PGF PGGHG PGM5 PGRMC1 PHACTR4 PHC2 PHF21B PIGL PIP4K2A PIPOX PITPNM3 PKDCC PLA2G3 PLAT PLEKHA2 PLEKHA6 PLEKHG1 PLOD2 PLP2 PLPP1 PLPP5 PLXNA4 PLXNB1 PLXND1 PMF1-BGLAP PNMA2 PNMA8B PNPLA4 PODN POLG POP1 POPDC1 POR POSTN POU2F2 POU3F1 POU3F2 POU3F4 PPFIA4 PPP1R14A PPP1R3B PRELID3A PRELID3B PRICKLE1 PRKAG2 PRKD1 PRMT3 PRR13 PRRG3 PRRX1 PRSS16 PRTFDC1 PRXL2B PTCHD1 PTCHD4 PTGDS PTGR1 PTGR3 PTN PTP4A3 PTPMT1 PURG PWWP3B PXMP4 PXYLP1 PYGO2 RAB26 RAB34 RAB36 RAB9B RABL2B RALYL RAP1GAP RASSF3 RASSF4 RASSF8 RBM20 RBM24 RBM33 RBM4 RBM4B RBMS1 RBP1 RCCD1 RD3 RECK RECQL RELN RERE RFLNA RGS10 RGS2 RHBDD2 RHBDF1 RHOB RIC1 RINL RMDN1 RNASEH2B RNASEL RND1 RNF19B RNF40 RNF43 RNF6 RPH3A RPH3AL RPL14 RPL21 RPRM RPS26 RPS6KA2 RPUSD4 RTN3 RUFY1 RWDD2B S100A10 S100A11 S100A16 S100A4 S100A6 S1PR3 SARS2 SCAND3 SCARB1 SCG5 SEMA3A SEPTIN4 SERPINB9 SERTAD3 SETD3 SETD7 SFMBT1 SFPQ SGCD SGIP1 SGSM3 SH3TC2 SHANK1 SHISA3 SHISA6 SIAH3 SIPA1L2 SLAIN1 SLC12A4 SLC16A3 SLC17A5 SLC25A26 SLC27A4 SLC2A1 SLC2A12 SLC35D2 SLC39A11 SLC3A2 SLC43A2 SLC6A15 SLC6A3 SLC7A11 SLFN13 SLITRK5 SMARCD2 SMG6 SMG7 SMOC2 SMPD3 SMYD4 SNTB2 SNTG1 SNX5 SP8 SPATA2L SPATA31H1 SPATA33 SPECC1L SPG21 SPIDR SRL SRRM4 SSBP3 SSPN ST6GALNAC4 STAC3 STARD13 STARD8 STAT5A STC1 STEAP2 STEAP3 STK17B STMN1 STMN3 SUSD1 SV2C SVIL SYBU SYN3 SYNPO SYS1 SYT11 SYT13 SYT3 SYT5 SYTL1 SYTL2 TACC1 TAF1D TAFA2 TAFA4 TAGLN2 TAMALIN TBX1 TCF4 TCF7 TCF7L2 TCTA TEF TENM2 TERF2 TEX261 TFAP2C TFPI TFPI2 TGFB1 TGFB2 TGFBI TGFBR3 THEMIS2 THNSL2 TLE2 TM6SF2 TMBIM1 TMEM121B TMEM132D TMEM150C TMEM164 TMEM168 TMEM39A TMEM54 TMEM87B TMEM91 TMLHE TMPRSS7 TMSB4Y TNFSF9 TNNI1 TOB1 TOLLIP TOX2 TP53BP2 TPCN1 TPD52 TPM2 TPPP TRAF5 TRAPPC6A TRHDE TRIM16 TRIM22 TRIM62 TRIM67 TRPC1 TSHZ3 TSLIG3A TSNARE1 TSPAN12 TSPYL2 TSPYL4 TTC12 TUSC1 UACA UBAP2L UBE2O UBTF UCP2 UNC5C USP18 UTRN UTY VANGL2 VEGFA VGF VGLL3 VSTM4 VTCN1 WARS1 WDR73 WIPF1 WIPI1 WLS WSCD1 XPNPEP3 ZBTB12 ZC3HAV1 ZCCHC24 ZDHHC4 ZFAND3 ZFHX2 ZFHX4 ZFP36L2 ZFP41 ZIC1 ZIC4 ZNF121 ZNF132 ZNF226 ZNF253 ZNF266 ZNF329 ZNF438 ZNF439 ZNF449 ZNF469 ZNF48 ZNF521 ZNF528 ZNF558 ZNF619 ZNF641 ZNF665 ZNF672 ZNF696 ZNF703 ZNF71 ZNF771 ZNF804A ZNF829 ZNF85 ZNF880 ZNRF3 ZXDC
Column: 41380_2022_1909_MOESM7_ESM.xlsx-across-group_untreated-Unnamed_2

Genes (246): ACTA2 ACTN2 ADAT1 ADGRD1 AFF1 AGER ALDH1A2 ALDH7A1 AMH APCDD1 APLF APOL4 APP AQP1 ARL4A BCL3 BGN BHLHE40 BICDL1 BLCAP C1QTNF3 C4B CALB2 CAPN3 CAT CBLN2 CCDC85C CDH3 CELF4 CELF6 CEMIP2 CHD7 CHGB CITED1 CLEC18A COL15A1 COL16A1 COL1A1 COL1A2 COL22A1 COL3A1 COL5A3 COL6A2 COL6A3 COXFA4L2 CPPED1 CTSF DACT1 DCN DDIT4L DIO3 DLC1 DSP DUSP26 DYNC1I1 ECEL1 ECM1 EFNA1 EHBP1L1 EHD2 EIF1AY EIF2AK4 EIF2B5 ELMO3 EMX2 EN1 EOMES EPHA3 EPS8L2 FAHD1 FAM174A FAM47E-STBD1 FBXW4 FOXO6 FRAS1 FRZB FSIP1 FYN GALNT9 GAS7 GLI3 GLT8D2 GOLGA7B GPRC5C GRB10 H1-0 H2BC18 HEMK2 HEY1 HOXB2 HOXD9 HSF4 HSPB1 IAH1 ICAM5 IFITM3 IGF2 IGFBP3 INAVA IRAK1 ISLR ITM2A ITSN1 JUNB KANK4 KIRREL2 KLF10 LAMA2 LAPTM4A LBR LCMT2 LDHA LDOC1 LFNG LGALS1 LHX2 LMO7 LPCAT4 LRRC8D MALT1 MAMSTR MATN2 MEF2D MEIS2 MFAP4 MLF2 MMP14 MPPED2 MRI1 MVP MYBPC1 MYC MYH3 MYL6B NECAP1 NEFM NEO1 NEUROD2 NEUROD6 NEUROG2 NFIA NFIX NLRP2 NOS3 NPNT NR2F2 NRBP2 NXPH4 OPRK1 ORC5 PACSIN1 PBX1 PCBD1 PCDHA2 PCDHA6 PCDHB5 PCDHB8 PDGFA PDIA2 PEX5 PMP22 POGLUT1 POLD4 POLR1D PPP1R3C PPP3CC PRELID3A PRRX1 PRSS56 PTGDS PTPMT1 PTPN13 RAD23A RAI14 RASGRF2 RBFOX1 RELA RIMBP3C RINL ROR1 RPE65 RTL8C RWDD2B S100A10 S100A11 SEPTIN4 SERGEF SERPINB1 SFSWAP SFXN2 SFXN3 SHISA6 SHISA9 SIRAL2 SIRT2 SLC18A3 SLC24A3 SLC2A1 SLC43A3 SLC45A3 SLC7A11 SLC9B2 SLITRK4 SMDT1 SMTN SMYD4 SRD5A3 STAC3 SV2B TAFA4 TAMALIN TBR1 TCAP TCEAL2 TCF7 TENM2 TGFB3 THNSL2 THRA THUMPD3 TLE2 TMEM132B TMEM25 TMEM47 TMEM59L TMEM86A TNNI1 TNS2 TPD52L1 TPM2 TSHZ2 TYW3 UNC5B WRNIP1 ZIC1 ZIK1 ZNF132 ZNF154 ZNF177 ZNF469 ZNF596 ZNF665 ZNF671 ZNG1A ZNRF3 ZSCAN1
Column: 41380_2022_1909_MOESM7_ESM.xlsx-across-group_untreated-Unnamed_12

Genes (246): ACTA2 ACTN2 ADAT1 ADGRD1 AFF1 AGER ALDH1A2 ALDH7A1 AMH APCDD1 APOL4 APP AQP1 ARL4A BCL3 BGN BHLHE40 BICDL1 BLCAP C1QTNF3 C4B CALB2 CAPN3 CAT CBLN2 CCDC85C CDH3 CELF4 CELF6 CEMIP2 CHD7 CHGB CITED1 CLEC18A COL15A1 COL16A1 COL1A1 COL1A2 COL22A1 COL3A1 COL5A3 COL6A2 COL6A3 COXFA4L2 CPPED1 CTSF DACT1 DCN DDIT4L DIO3 DLC1 DSP DUSP26 DYNC1I1 ECEL1 ECM1 EFNA1 EHBP1L1 EHD2 EIF1AY EIF2AK4 EIF2B5 ELMO3 EMX2 EN1 EOMES EPHA3 EPS8L2 FAHD1 FAM174A FAM47E-STBD1 FBXW4 FOXO6 FRAS1 FRZB FSIP1 FYN GALNT9 GAS7 GLI3 GLT8D2 GOLGA7B GPRC5C GRB10 H1-0 H2BC18 HEMK2 HEY1 HOXB2 HOXD9 HSF4 HSPB1 IAH1 ICAM5 IFITM3 IGF2 IGFBP3 INAVA IRAK1 ISLR ITM2A ITSN1 JUNB KANK4 KIRREL2 KLF10 LAMA2 LAPTM4A LBR LCMT2 LDHA LDOC1 LFNG LGALS1 LHX2 LMO7 LPCAT4 LRRC8D MALT1 MAMSTR MATN2 MEF2D MEIS2 MFAP4 MLF2 MMP14 MPPED2 MRI1 MVP MYBPC1 MYC MYH3 MYL6B NECAP1 NEFM NEO1 NEUROD2 NEUROD6 NEUROG2 NFIA NFIX NLRP2 NOS3 NPNT NR2F2 NRBP2 NXPH4 OPRK1 ORC5 PACSIN1 PBX1 PCBD1 PCDHA2 PCDHA6 PCDHB5 PCDHB8 PDGFA PDIA2 PEX5 PMP22 POGLUT1 POLD4 POLR1D PPP1R3C PPP3CC PRELID3A PROKR1 PRRX1 PRSS56 PTGDS PTPMT1 PTPN13 RAD23A RAI14 RASGRF2 RBFOX1 RELA RIMBP3C RINL ROR1 RPE65 RTL8C RWDD2B S100A10 S100A11 SEPTIN4 SERGEF SERPINB1 SFSWAP SFXN2 SFXN3 SHISA6 SHISA9 SIRAL2 SIRT2 SLC18A3 SLC24A3 SLC2A1 SLC43A3 SLC45A3 SLC7A11 SLC9B2 SLITRK4 SMDT1 SMTN SMYD4 SRD5A3 STAC3 SV2B TAFA4 TAMALIN TBR1 TCAP TCEAL2 TCF7 TENM2 TGFB3 THNSL2 THRA THUMPD3 TLE2 TMEM132B TMEM25 TMEM47 TMEM59L TMEM86A TNNI1 TNS2 TPD52L1 TPM2 TSHZ2 TYW3 UNC5B WRNIP1 ZIC1 ZIK1 ZNF132 ZNF154 ZNF177 ZNF469 ZNF596 ZNF665 ZNF671 ZNG1A ZNRF3 ZSCAN1
Column: 41380_2022_1909_MOESM7_ESM.xlsx-across-group_untreated-Unnamed_13

Genes (791): AASS ABCA1 ABCB6 ABLIM3 ABRAXAS1 ABTB3 ACKR1 ACO1 ACOT7 ACTL6B ACVR1B ADAM12 ADAM17 ADAMTS14 ADAMTS4 ADCY1 ADCY3 ADCY7 ADD2 ADGRA1 ADGRG1 ADGRL2 ADRA1B ADRA2A AHCYL1 AKAP12 ALDH1A2 ALOXE3 AMMECR1 AMPH ANAPC1 ANGPTL2 ANKRD54 ANLN ANTXR2 ANXA1 AP3B2 APBA1 APBB1 APLF APLP1 ARAP1 ARF3 ARHGAP33 ARHGEF10 ARHGEF6 ARL8A ARRDC4 ASAH2B ASAP1 ASPH ASTE1 ASTN1 ATAD5 ATAT1 ATCAY ATP1A2 ATP1A3 ATP6AP1 ATP6V0A1 ATP6V0C ATP6V1B2 ATP8A2 ATXN7L3B B3GALNT1 B4GALT6 B4GAT1 BAD BARHL2 BBX BCAP31 BCL6 BEX1 BICDL1 BLCAP BRINP2 BRSK2 BSCL2 BTBD17 C11orf87 C1QL4 C1orf216 C22orf42 C4orf46 C6orf120 CA10 CABP7 CACNA2D1 CADM3 CAMK2B CAMSAP3 CARS1 CAT CBLN2 CBX8 CCDC107 CCDC157 CCDC184 CCDC25 CCDC40 CCNB3 CD44 CD83 CDCA7L CDH11 CDH20 CDHR3 CDK18 CDK5R1 CDKL2 CDKN1A CDKN2D CDO1 CDYL CEBPZ CELF3 CELF4 CELF5 CELF6 CENPE CERS1 CERS5 CFAP52 CHGA CHGB CHMP7 CHRD CHTF18 CKLF CKMT1B CLBA1 CLEC18A CLEC18B CLIC4 CLMN CLSTN3 CLTB CMTM7 CNIH2 CNKSR3 CNPY1 COL27A1 COMMD7 CPNE5 CPNE8 CRABP2 CRHR1 CRIP1 CRIP2 CRMP1 CSRNP2 CSRP1 CSTPP1 CTXN1 CUX2 CYB561 CYB5D2 CYB5R5 CYYR1 DACT3 DBF4 DCAF16 DCP2 DCPH1 DDIAS DENND6B DEPDC1 DIRAS1 DIS3L2 DISP3 DLGAP4 DMTN DNAAF19 DNAJC22 DNAJC6 DNASE1L2 DNMBP DOCK5 DPF1 DPF2 DPP6 DPYSL5 DSCC1 DTWD1 DUSP26 DYNLL2 ECE1 ECEL1 EFR3A EHHADH EIF1AY EIF2AK3 EIF2AK4 ELL2 ELP2 EME1 EML4 EMX2 EN2 ENPP1 ENTPD7 ENTREP1 EOGT EPB41L1 EPB41L2 EPB41L5 EPHA10 EPHA3 EPHX1 ETAA1 ETFB ETV4 EVL EXD2 EXTL2 EYA1 F2RL1 FAHD1 FAHD2B FAM161B FAM167A FAM168A FAM187A FANCD2 FBLL1 FBXL16 FBXO17 FCHO1 FILIP1 FILIP1L FIRRM FKBP9 FLNC FOXN3 FRZB FST FUT4 FXR2 FXYD6 GABRA2 GABRG3 GAL3ST1 GALNT17 GALNT7 GAP43 GBGT1 GDAP1L1 GFOD2 GGA2 GLI4 GLIS3 GLMP GNG2 GNG3 GNPDA1 GOLIM4 GPD2 GPR137 GPR176 GPR27 GPRIN1 GPX7 GRINA GRK5 GRM1 GSK3A GSTK1 GSTM4 GTF3C3 GUCA1A HAS3 HCN4 HEATR1 HIP1R HM13 HMGA2 HMX1 HOXA2 HOXB2 HOXD9 HPCAL4 HPS3 HPX HRAS HRC HRH3 HSD11B2 HSD17B2 HSFX1 ICAM5 ID3 IFT22 IGF2BP3 IL17RC IMPA2 INA INF2 INTS15 INTS8 IP6K1 IPO5 IQCB1 IRX4 ISLR2 ITGA1 ITGA3 ITGB1 ITPK1 JCAD JMJD6 KAT5 KATNBL1 KBTBD4 KCNC3 KCNJ12 KCNJ3 KCNJ6 KCNK5 KCTD7 KHDC1 KIAA0586 KIF5A KLC1 KLF8 KLHL26 KNTC1 KSR2 L1CAM LAMA4 LARS1 LBH LDOC1 LEF1 LEMD1 LFNG LGALS8 LHFPL3 LHX2 LIN28A LINGO2 LIPA LITAF LMF1 LMTK3 LMX1B LOXL2 LRRC27 LRRC4 LRRC4B LRRC73 LRWD1 LSM14B LTBP1 LY6H LYPD1 MAB21L1 MAB21L2 MADD MANEAL MAOB MAP3K13 MAP6 MAP7D1 MAPK8IP1 MAPK8IP2 MAPRE3 MAPT MARCHF9 MARCKSL1 MAST1 MASTL MATN2 MBP MCAM MCAT MCC MCM8 MED14 MELTF MIPOL1 MIS18BP1 MISP MLF2 MMP11 MOK MON1A MORN5 MTMR10 MTR MTUS2 MXRA5 MXRA8 MYL9 MYO7A MYT1L NABP1 NCAM1 NCAPG NCOA5 NDFIP1 NDRG4 NDST3 NECTIN3 NEDD4 NEK3 NET1 NEURL1B NFKBIZ NGFR NKD2 NKIRAS2 NLRP2 NME3 NOD1 NOL4 NOVA1 NOVA2 NPAS4 NPR2 NR2F2 NR4A2 NR6A1 NRG3 NSG2 NT5C2 NTN4 NTNG2 NTRK1 NUDT12 NUDT9 ODAD3 OLFM3 OLFML2B OPLAH ORC2 OSBP2 OSBPL10 OTUD3 OTX1 OXTR P2RX5 PADI2 PAFAH1B3 PALD1 PAM PARP4 PAX7 PAX8 PBX3 PCCA PCDH10 PCDH18 PCDHA6 PCDHB15 PCDHB5 PCDHGA1 PCDHGB4 PCDHGB6 PCDHGC4 PCIF1 PCP4L1 PCSK1N PCTP PDCD6IP PDE3B PDE5A PDK1 PDZD4 PELI2 PENK PGAM2 PGM3 PGM5 PGRMC1 PHF21B PHF6 PHKA1 PIP4K2A PKDCC PKIG PLA2G3 PLAG1 PLCB2 PLEKHG4 PLPP5 PLPPR2 PLSCR1 PLTP PLXNA4 PLXND1 PMF1-BGLAP PNMA1 PNMA8A PNPLA4 PNPO PODN POGLUT1 POLA2 POLE2 POPDC1 POR POSTN POTEI POU2F2 POU3F1 PPDPF PPFIA2 PPP1R13B PPP1R14A PPP1R3C PPP2R1B PRAF2 PRDM5 PRKCB PRKD1 PRKD3 PRMT3 PRR14 PRRG3 PRSS16 PRSS56 PRTFDC1 PSD2 PSD4 PSMF1 PTGR1 PTK2 PTP4A3 PTPN9 PURB PXMP2 PXMP4 RAB26 RAB33A RAB35 RAB36 RAB3A RAB6B RAB7A RAB9B RALYL RARB RASSF8 RBBP6 RBFOX1 RBM4 RBM4B RBP1 RCCD1 RD3 RECQL REM2 RETREG2 RGS10 RGS16 RGS9 RHBDD1 RHBDD2 RHBDF1 RHOB RIC1 RIMS1 RMDN1 RNASEH2B RNASEL RNF10 RNF182 RNF19B RNF43 ROR2 RPE65 RPRM RPS28 RSPO2 RTN1 RTN3 RTN4RL1 RTTN RUNDC3A RUSC2 SAR1A SARAF SARDH SBK1 SCAMP5 SCAND3 SCG2 SCG5 SCN1A SCN2A SCN2B SCN3B SCN4B SEC11C SEC14L5 SEC61A2 SEMA3A SEMA3E SEPSECS SEPTIN2 SEPTIN3 SERP1 SERPINB1 SERPINB9 SGF29 SGO2 SHANK1 SHC4 SHROOM4 SIAH3 SIX3 SLC12A2 SLC12A4 SLC12A5 SLC17A6 SLC1A4 SLC25A22 SLC25A37 SLC35D2 SLC3A2 SLC43A2 SLC43A3 SLC6A15 SLC6A17 SLC6A3 SLCO1C1 SLFN13 SLFN5 SLITRK1 SLITRK2 SLITRK3 SLITRK4 SMARCD3 SMPD3 SNCA SNCB SNTG1 SNX25 SORL1 SOX13 SOX8 SPATA2L SPATA33 SPNS2 SPPL3 SPX SRRM3 SRRM4 SSBP3 SSPN SSX2IP ST6GALNAC4 STARD8 STAT1 STEAP2 STK17B STK26 STMN3 STMN4 STON1 STXBP1 SULT1C4 SUN2 SV2B SVIL SVOP SYBU SYN1 SYN3 SYNGR3 SYNJ2 SYP SYS1 SYT11 SYT13 SYT3 SYT5 SYTL2 TAF9B TAFA2 TBX1 TCEAL2 TERF2 TERF2IP TFDP2 TFR2 TGFB1 TGFBR3 THBS2 THNSL2 TLCD3B TLE1 TLX3 TMEM121B TMEM123 TMEM132B TMEM151B TMEM176A TMEM176B TMEM222 TMEM25 TMEM266 TMEM35A TMEM45A TMEM59L TMEM87B TMPRSS15 TMX4 TNFAIP2 TNFSF9 TOB1 TOLLIP TOX2 TPD52 TPD52L1 TPPP TRAF5 TRAFD1 TRHDE TRIM22 TRIM45 TSHZ2 TSHZ3 TSLIG3A TSPAN13 TSPYL4 TTC9 TTF2 TTLL11 TUBA1A TUBB4A TUBD1 TUSC1 TVP23A TYW3 UACA UBE2O UCHL1 USP9X UTRN UTY VAMP2 VEGFA VGF VGLL3 VMA12 VPS26B VPS9D1 VSTM2B VSTM4 VWC2 WDHD1 WDR75 WDR82 WIPF1 WRN WSB2 XKR7 XRCC2 ZC3HAV1 ZCCHC12 ZCCHC18 ZDBF2 ZDHHC4 ZGRF1 ZIC1 ZIC4 ZNF107 ZNF121 ZNF233 ZNF253 ZNF266 ZNF300 ZNF346 ZNF429 ZNF438 ZNF506 ZNF519 ZNF528 ZNF558 ZNF585A ZNF641 ZNF667 ZNF671 ZNF677 ZNF703 ZNF816 ZNF821 ZNF880 ZSCAN1 ZSCAN18
Column: 41380_2022_1909_MOESM7_ESM.xlsx-across-group_untreated-Unnamed_23

Genes (796): AASS ABCA1 ABCB6 ABLIM3 ABRAXAS1 ABTB3 ACKR1 ACO1 ACOT7 ACTL6B ACVR1B ADAM12 ADAM17 ADAMTS14 ADAMTS4 ADCY1 ADCY3 ADCY7 ADD2 ADGRA1 ADGRG1 ADGRL2 ADRA1B ADRA2A AHCYL1 AKAP12 ALDH1A2 ALOXE3 AMMECR1 AMPH ANAPC1 ANGPTL2 ANKRD54 ANLN ANTXR2 ANXA1 AP3B2 APBA1 APBB1 APLP1 ARAP1 ARF3 ARHGAP33 ARHGEF10 ARHGEF6 ARL8A ARRDC4 ASAH2B ASAP1 ASPH ASTE1 ASTN1 ATAD5 ATAT1 ATCAY ATP1A2 ATP1A3 ATP6AP1 ATP6V0A1 ATP6V0C ATP6V1B2 ATP8A2 ATXN7L3B B3GALNT1 B4GALT6 B4GAT1 BAD BARHL2 BBX BCAP31 BCL6 BEX1 BICDL1 BLCAP BRINP2 BRSK2 BSCL2 BTBD17 C11orf87 C1QL4 C1orf216 C22orf42 C4orf46 C6orf120 CA10 CABP7 CACNA2D1 CADM3 CAMK2B CAMSAP3 CARS1 CAT CBLN2 CBX8 CCDC107 CCDC157 CCDC184 CCDC25 CCDC40 CCNB3 CD44 CD83 CDCA7L CDH11 CDH20 CDHR3 CDK18 CDK5R1 CDKL2 CDKN1A CDKN2D CDO1 CDYL CEBPZ CELF3 CELF4 CELF5 CELF6 CENPE CERS5 CFAP52 CHGA CHGB CHMP7 CHRD CHTF18 CKLF CKMT1B CLBA1 CLEC18A CLEC18B CLIC4 CLMN CLSTN3 CLTB CMTM7 CNIH2 CNKSR3 CNPY1 COL27A1 COMMD7 CPNE5 CPNE8 CRABP2 CRHR1 CRIP1 CRIP2 CRMP1 CSRNP2 CSRP1 CSTPP1 CTXN1 CUX2 CYB561 CYB5D2 CYB5R5 CYYR1 DACT3 DBF4 DCAF16 DCP2 DCPH1 DDIAS DENND6B DEPDC1 DIRAS1 DIS3L2 DISP3 DLGAP4 DMTN DNAAF19 DNAJC22 DNAJC6 DNASE1L2 DNMBP DOCK5 DPF1 DPF2 DPP6 DPYSL5 DSCC1 DTWD1 DUSP26 DYNLL2 ECE1 ECEL1 EFR3A EHHADH EIF1AY EIF2AK3 EIF2AK4 ELL2 ELP2 EME1 EML4 EMX2 EN2 ENPP1 ENTPD7 ENTREP1 EOGT EPB41L1 EPB41L2 EPB41L5 EPHA10 EPHA3 EPHX1 ETAA1 ETFB ETV4 EVL EXD2 EXTL2 EYA1 F2RL1 FAHD1 FAHD2B FAM161B FAM167A FAM168A FANCD2 FBXL16 FBXO17 FCHO1 FILIP1 FILIP1L FIRRM FKBP9 FLNC FOXN3 FRZB FST FUT4 FXR2 FXYD6 GABRA2 GABRG3 GAL3ST1 GALNT17 GALNT7 GAP43 GBGT1 GDAP1L1 GDF1 GFOD2 GGA2 GLI4 GLIS3 GLMP GNG2 GNG3 GNPDA1 GOLIM4 GPD2 GPR137 GPR176 GPR27 GPRIN1 GPX7 GRINA GRK5 GRM1 GSK3A GSTK1 GSTM4 GTF3C3 GUCA1A HAS3 HCN4 HEATR1 HIP1R HM13 HMGA2 HMX1 HOXA2 HOXB2 HOXD9 HPCAL4 HPS3 HPX HRAS HRC HRH3 HSD11B2 HSD17B2 HSFX1 ICAM5 ID3 IFT22 IGF2BP3 IL17RC IMPA2 INA INF2 INTS15 INTS8 IP6K1 IPO5 IQCB1 IRX4 ISLR2 ITGA1 ITGA3 ITGB1 ITPK1 JCAD JMJD6 KAT5 KATNBL1 KBTBD4 KCNC3 KCNJ12 KCNJ3 KCNJ6 KCNK5 KCTD7 KHDC1 KIAA0586 KIF5A KLC1 KLF8 KLHL26 KNTC1 KSR2 L1CAM LAMA4 LARS1 LBH LDOC1 LEF1 LEMD1 LFNG LGALS8 LHFPL3 LHX2 LIN28A LINGO2 LIPA LITAF LMF1 LMTK3 LMX1B LOXL2 LRRC27 LRRC4 LRRC4B LRRC73 LRWD1 LSM14B LTBP1 LY6H LYPD1 MAB21L1 MAB21L2 MADD MANEAL MAOB MAP3K13 MAP6 MAP7D1 MAPK8IP1 MAPK8IP2 MAPRE3 MAPT MARCHF9 MARCKSL1 MAST1 MASTL MATN2 MBP MCAM MCAT MCC MCM8 MED14 MELTF MIPOL1 MIS18BP1 MISP MLF2 MMP11 MOK MON1A MORN5 MT-ATP6 MT-CO1 MT-ND4 MT-ND4L MT-ND5 MT-ND6 MTMR10 MTR MTUS2 MXRA5 MXRA8 MYL9 MYO18A MYO7A MYT1L NABP1 NCAM1 NCAPG NCOA5 NDFIP1 NDRG4 NDST3 NECTIN3 NEDD4 NEK3 NET1 NEURL1B NFKBIZ NGFR NKD2 NKIRAS2 NLRP2 NME3 NOD1 NOL4 NOVA1 NOVA2 NPAS4 NPR2 NR2F2 NR4A2 NR6A1 NRG3 NSG2 NT5C2 NTN4 NTNG2 NTRK1 NUDT12 NUDT9 ODAD3 OLFM3 OLFML2B OPLAH ORC2 OSBP2 OSBPL10 OTUD3 OTX1 OXTR P2RX5 PADI2 PAFAH1B3 PALD1 PALM2AKAP2 PAM PARP4 PAX7 PAX8 PBX3 PCCA PCDH10 PCDH18 PCDHA6 PCDHB15 PCDHB5 PCDHGA1 PCDHGB4 PCDHGB6 PCDHGC3 PCIF1 PCP4L1 PCSK1N PCTP PDCD6IP PDE3B PDE5A PDK1 PDZD4 PELI2 PENK PGAM2 PGM3 PGM5 PGRMC1 PHF21B PHF6 PHKA1 PIP4K2A PKDCC PKIG PLA2G3 PLAG1 PLCB2 PLEKHG4 PLPP5 PLPPR2 PLSCR1 PLTP PLXNA4 PLXND1 PMF1-BGLAP PNMA1 PNMA8A PNPLA4 PNPO PODN POGLUT1 POLA2 POLE2 POPDC1 POR POSTN POTEI POU2F2 POU3F1 PPDPF PPFIA2 PPP1R13B PPP1R14A PPP1R3C PPP2R1B PRAF2 PRDM5 PRKCB PRKD1 PRKD3 PRMT3 PROKR1 PRR14 PRRG3 PRSS16 PRSS56 PRTFDC1 PSD2 PSD4 PSMF1 PTGR1 PTK2 PTP4A3 PTPN9 PURB PXMP2 PXMP4 RAB26 RAB33A RAB35 RAB36 RAB3A RAB6B RAB7A RAB9B RALYL RARB RASSF8 RBBP6 RBFOX1 RBM4 RBM4B RBP1 RCCD1 RD3 RECQL REM2 RETREG2 RGS10 RGS16 RGS9 RHBDD1 RHBDD2 RHBDF1 RHOB RIC1 RIMS1 RMDN1 RNASEH2B RNASEL RNF10 RNF182 RNF19B RNF43 ROR2 RPE65 RPRM RPS28 RSPO2 RTN1 RTN3 RTN4RL1 RTTN RUNDC3A RUSC2 SAR1A SARAF SARDH SBK1 SCAMP5 SCAND3 SCG2 SCG5 SCN1A SCN2A SCN2B SCN3B SCN4B SEC11C SEC14L5 SEC61A2 SEMA3A SEMA3E SEPSECS SEPTIN3 SERP1 SERPINB1 SERPINB9 SGF29 SGO2 SHANK1 SHC4 SHROOM4 SIAH3 SIX3 SLC12A2 SLC12A4 SLC12A5 SLC17A6 SLC1A4 SLC25A22 SLC25A37 SLC35D2 SLC3A2 SLC43A2 SLC43A3 SLC6A15 SLC6A17 SLC6A3 SLCO1C1 SLFN13 SLFN5 SLITRK1 SLITRK2 SLITRK3 SLITRK4 SMARCD3 SMPD3 SNCA SNCB SNTG1 SNX25 SORL1 SOX13 SOX8 SPATA2L SPATA33 SPNS2 SPPL3 SPX SRRM3 SRRM4 SSBP3 SSPN SSX2IP ST6GALNAC4 STARD8 STAT1 STEAP2 STK17B STK26 STMN3 STMN4 STON1 STXBP1 SULT1C4 SUN2 SV2B SVIL SVOP SYBU SYN1 SYN3 SYNGR3 SYNJ2 SYP SYS1 SYT11 SYT13 SYT3 SYT5 SYTL2 TAF9B TAFA2 TBX1 TCEAL2 TERF2 TERF2IP TFDP2 TFR2 TGFB1 TGFBR3 THBS2 THNSL2 TLCD3B TLE1 TLX3 TMEM121B TMEM123 TMEM132B TMEM151B TMEM176A TMEM176B TMEM222 TMEM25 TMEM266 TMEM35A TMEM45A TMEM59L TMEM87B TMPRSS15 TMX4 TNFAIP2 TNFSF9 TOB1 TOLLIP TOX2 TPD52 TPD52L1 TPPP TRAF5 TRAFD1 TRHDE TRIM22 TRIM45 TSHZ2 TSHZ3 TSLIG3A TSPAN13 TSPYL4 TTC9 TTF2 TTLL11 TUBA1A TUBB4A TUBD1 TUSC1 TVP23A TYW3 UACA UBE2O UCHL1 USP9X UTRN UTY VAMP2 VEGFA VGF VGLL3 VMA12 VPS26B VPS9D1 VSTM2B VSTM4 VWC2 WDHD1 WDR75 WDR82 WIPF1 WRN WSB2 XKR7 XRCC2 ZC3HAV1 ZCCHC12 ZCCHC18 ZDBF2 ZDHHC4 ZGRF1 ZIC1 ZIC4 ZNF107 ZNF121 ZNF233 ZNF253 ZNF266 ZNF300 ZNF346 ZNF429 ZNF438 ZNF506 ZNF519 ZNF528 ZNF558 ZNF585A ZNF641 ZNF667 ZNF671 ZNF677 ZNF703 ZNF816 ZNF821 ZNF880 ZSCAN1 ZSCAN18
Column: 41380_2022_1909_MOESM7_ESM.xlsx-across-group_untreated-Unnamed_24

Genes (1114): ABCA1 ABCA13 ABCB6 ABCB7 ABCE1 ABHD14A ABLIM3 ABRAXAS1 ABTB2 ACAD10 ACADS ACKR1 ACOT7 ACSS3 ACTG1 ACTL6B ACVR1B ADAM12 ADAM17 ADAM19 ADAM9 ADAMTS1 ADAMTS14 ADAMTS2 ADAMTS4 ADAMTS5 ADAT2 ADCK2 ADCY3 ADCY7 ADCY8 ADGRA2 ADGRB1 ADGRG1 ADGRV1 ADI1 AEBP2 AGPAT1 AKAP10 ALDH1L2 ALDOA ALG13 AMH AMIGO3 AMMECR1 ANGPTL2 ANKRD54 ANKRD9 ANXA2R ANXA4 AP3B2 APC2 APCDD1 APLP1 AQP1 ARF3 ARHGAP39 ARHGEF6 ARID3B ARIH1 ARL8A ARMC9 ARMH3 ARSL ASCL1 ASPH ASPHD2 ASPNAT ASTE1 ATG4D ATL2 ATOH8 ATP1A2 ATP1A3 ATP2A1 ATP6AP1 ATP6V0A1 ATP6V0B ATP6V0C ATP6V0D1 ATP6V1B2 AXIN2 B3GALNT1 B3GALT6 B3GNT2 B4GALNT3 B4GALT1 B4GAT1 BAALC BAD BAIAP3 BCAP31 BCAR1 BCKDHB BCL6 BEX1 BGN BHLHE22 BHLHE40 BMP7 BRME1 BSCL2 BTBD17 BTG2 C1QL4 C1QTNF3 C1orf216 C1orf226 C1orf35 C4orf46 C6orf120 C8orf88 C9orf72 CA10 CA5B CABP7 CACNG7 CADM3 CALD1 CALHM5 CAMK2D CAMSAP3 CAMTA1 CAP2 CAPRIN2 CARNMT1 CARS1 CASP3 CBLN1 CCAR2 CCDC127 CCDC157 CCDC184 CCDC25 CCDC40 CCDC51 CCDC85C CCNC CCND2 CCNG2 CCNL1 CD164 CD248 CD83 CDH11 CDH20 CDK18 CDK8 CDKN2C CDO1 CDR2 CDYL CEND1 CEP44 CEP57L1 CERS1 CFAP184 CFAP52 CFAP57 CFL2 CHGA CHIC1 CHKA CHMP1A CHRD CHRNB1 CHRNB2 CHST10 CHST6 CIBAR1 CIMIP5 CLBA1 CLEC11A CLIC4 CLMN CLN3 CLPTM1 CLTCL1 CNIH2 CNKSR3 CNOT2 CNPY1 CNTLN COL12A1 COL14A1 COL15A1 COL16A1 COL1A1 COL1A2 COL22A1 COL3A1 COL4A1 COL5A1 COL5A2 COL6A2 COL6A3 COMMD7 CORO6 COTL1 CPNE5 CPNE8 CREB3 CREB5 CREBZF CRMP1 CSNK1G3 CSRP1 CSTPP1 CTDSPL CTSD CTSO CTXN1 CUEDC1 CUX2 CXCL12 CXCR4 CXXC1 CYB561 CYB5D2 CYBA CYYR1 DAAM2 DARS1 DCAF16 DCN DCP2 DCPH1 DDR1 DDX25 DDX3Y DEDD2 DENND6B DEPTOR DFFB DHRS13 DIO3 DIRAS1 DIS3L2 DISP3 DLC1 DLK2 DLL3 DNAAF19 DNAJA1 DNAJC15 DNASE1L2 DNMBP DOC2A DOCK5 DOCK6 DORIP1 DPF2 DPP6 DPYSL5 DR1 DRAXIN DRC4 DSCAML1 DSP DTX3L DUSP1 DYNLL2 DYSF ECM1 EDNRA EEF1AKMT2 EFCC1 EFEMP2 EFNA1 EFNB3 EFR3A EGFR EHBP1L1 EHD2 EI24 EIF2A EIF2AK3 EIF2AK4 EIF2D EIF3E EIF4B ELF1 ELK4 ELN ELP2 EMILIN1 EML4 ENG ENHO ENO3 ENOSF1 ENTPD4 ENTREP1 EOGT EPB41L2 EPB41L5 EPHB1 EPHB2 ERFE ERGIC2 ESS2 ETAA1 ETV4 EYA1 F2RL1 FAAH FAHD2B FAM114A1 FAM13A FAM149A FAM167A FAM174A FAM187A FAM3C FAM47E-STBD1 FAN1 FAR1 FBXL16 FBXL5 FBXO17 FBXW4 FCHO1 FEN1 FERMT2 FGFR4 FHL2 FIBP FILIP1 FILIP1L FKBP9 FLNC FMR1 FNDC10 FOSL2 FOXC1 FOXJ1 FOXN3 FOXO6 FOXRED2 FRA10AC1 FST FUCA1 FUS FUT4 FXR1 FXR2 FZD4 FZR1 G2E3 G6PC3 GAL3ST1 GALC GALNT16 GALNT17 GALNT7 GAP43 GATA2 GATA3 GATAD1 GBA1 GCHFR GDAP1L1 GDF1 GDF15 GFOD2 GFRA1 GGN GIT1 GK5 GLB1L2 GLI4 GLIPR2 GLMP GLS GNG11 GNG4 GNPDA1 GOPC GOSR2 GPAA1 GPATCH2L GPD2 GPNMB GPR35 GPRC5C GPRIN1 GPS2 GPX7 GRAMD2B GRB10 GREB1 GRINA GRM1 GSDMB GSK3A GSTK1 GSTM4 GTF2H2 GTF2H3 GTF3C3 H1-0 HACL1 HAS2 HBP1 HCN4 HERPUD2 HES5 HEY1 HIC2 HIF3A HIPK3 HM13 HMGXB4 HNMT HNRNPM HOMER1 HOXD9 HPS1 HPS3 HRC HRH3 HS6ST1 HS6ST2 HSD11B1L HSD17B12 HSPBP1 HYAL3 HYLS1 IAH1 IDI1 IER3 IFITM3 IFT22 IGF2 IGFBP3 IGFBP7 IGFBPL1 IGLON5 IL10RB IL11RA IL13RA2 IL17RC IMPA1 IMPACT INA INF2 INSIG1 INTS6 IP6K1 IPO5 IQCK ISG20L2 ISLR ISLR2 ITGA1 ITGA11 ITGA7 ITGA9 ITGAV ITGB1 ITM2A ITPK1 JDP2 KANK4 KATNBL1 KCNAB1 KCNC3 KCNIP3 KCNJ6 KCNQ1 KCNQ2 KCTD17 KCTD9 KIF16B KIRREL2 KISS1R KLF10 KLF11 KLF6 KLHL13 KLHL26 KYAT3 L1CAM LAMA2 LAMA4 LAMB1 LARP1B LAT2 LATS2 LDB3 LEF1 LEPR LEPROT LGALS1 LGALS8 LIAT1 LIMA1 LIMD2 LIMS1 LITAF LMX1B LONRF3 LOXL2 LRCH1 LRRC10B LRRC4 LRRC46 LRRC4B LRRC51 LRRN1 LRWD1 LSM14B LTBP1 LTBP2 LUM LY6H MAB21L1 MAB21L2 MACROH2A1 MAEA MAMSTR MANEAL MAOB MAP1LC3A MAP3K13 MAP6 MAP7D1 MAPK10 MAPK8IP2 MARCKSL1 MBNL3 MBP MC4R MCAT MCC MCOLN1 MCRIP1 MED29 MEF2A MELTF MET MFAP4 MFN1 MICOS10 MIDEAS MLLT1 MMP14 MOB3A MOCOS MOK MON1A MORN5 MPND MRPS30 MSX2 MTX3 MUC12 MVP MXRA5 MYH3 MYL9 MYO7A MYOM1 N4BP2L1 NAA40 NAB1 NABP1 NABP2 NADK2 NAIF1 NALF2 NAPA NAXE NBAS NBPF1 NBPF3 NBR1 NCAPH2 NCOA5 NDRG4 NDUFAF7 NDUFS1 NEDD9 NEK6 NEK9 NEURL1B NEUROD2 NEUROD6 NFASC NFE2L2 NFKBIE NFKBIZ NFYC NKAIN1 NKAP NLGN3 NME3 NME5 NMNAT2 NNMT NOD1 NOTCH4 NOVA1 NOVA2 NOX4 NPC1 NPR2 NPTX1 NR1H3 NRIP2 NSMCE1 NTN1 NTN4 NTRK1 NUBPL NUCKS1 NUDT12 NUDT16 NUDT4 NUTM2D OGDHL OLFML2A OLFML2B OLFML3 OPN1SW ORAI2 OSBPL10 OSBPL6 OTUD3 OTUD4 OXR1 OXSM P3H2 P4HA1 P4HA2 PABIR2 PACSIN1 PADI2 PAFAH1B3 PALD1 PAM PAN2 PAPPA PAQR4 PARD6A PARP9 PAX3 PAX7 PCBD1 PCCA PCDHB15 PCDHB8 PCDHGB4 PCDHGC3 PDCD6IP PDE10A PDE5A PDE6B PDGFA PDLIM3 PDLIM4 PDRG1 PDZD4 PEG10 PELI3 PENK PEPD PEX13 PFKFB3 PGBD2 PGF PGGHG PGM3 PGM5 PGRMC1 PHC2 PHF21B PHF23 PHLDB2 PHTF2 PIERCE1 PIP4K2A PIPOX PITPNM3 PJA2 PKDCC PLA2G3 PLAG1 PLAT PLEKHA2 PLEKHA6 PLK3 PLOD2 PLPP1 PLPP5 PLPPR3 PLSCR1 PLTP PLXNA4 PLXNB1 PLXND1 PMF1-BGLAP PMVK PNMA2 PNMA8B PNPLA4 PODN PODXL2 POGLUT3 POLG POLR3D POLR3H POPDC1 POR POU2F2 POU3F1 POU3F4 POU6F2 PPDPF PPFIA4 PPFIBP1 PPM1K PPM1M PPP1R10 PPP1R14A PPP1R3C PPT2 PRAF2 PRCC PRDM15 PRDM5 PRELID3B PRICKLE1 PRIMPOL PRKAB2 PRKAG2 PRKD1 PRMT3 PRPF19 PRR14 PRR29 PRRG3 PRRT3 PRXL2B PSAP PSD3 PSMD5 PTAR1 PTCHD4 PTGR1 PTGR3 PTK2 PTN PTP4A3 PTPDC1 PTPMT1 PTPRN2 PURB PURG PXMP2 PYGO2 R3HDM4 RAB26 RAB27A RAB35 RAB36 RABL2B RAD52 RAI2 RALYL RAP1GAP RAP2C RARB RASSF3 RASSF4 RASSF8 RBBP6 RBL2 RBM14 RBM20 RBM24 RBM33 RBM4 RBM4B RBM7 RBMS1 RBP1 RCCD1 RD3 RECK RECQL RELN REM2 RGS10 RGS2 RHBDD1 RHBDD2 RHBDD3 RHBDF1 RHOB RIC1 RIT2 RMDN1 RNASEH2B RNASEL RND1 RNF187 RNF19B RNF40 RNF43 RNF5 RNF6 ROBO1 RPH3A RPH3AL RPL22L1 RPRM RPS26 RPS6KA2 RPUSD4 RTN3 RTTN RWDD2B S100A10 S100A11 S100A4 SAC3D1 SAMD4A SAR1A SBDS SBK1 SCAMP5 SCAND3 SCARB1 SCG5 SCN2B SEC23A SEMA3A SEPSECS SEPTIN8 SERPINB9 SERTAD3 SESN2 SESN3 SETD3 SETD5 SETD7 SF3A1 SF3B4 SFMBT1 SFPQ SGCD SGIP1 SHANK1 SHISA3 SHISA6 SHISA7 SIAH3 SIPA1L2 SLC12A4 SLC16A4 SLC17A5 SLC18A3 SLC19A1 SLC1A4 SLC25A36 SLC27A2 SLC27A4 SLC2A1 SLC2A12 SLC33A1 SLC35D2 SLC39A1 SLC39A11 SLC39A3 SLC3A2 SLC43A2 SLC45A1 SLC4A7 SLC66A1 SLC66A2 SLC68A1 SLC7A11 SLC8B1 SLFN13 SLITRK2 SLITRK5 SMAD2 SMARCD2 SMG6 SMOC2 SMPD3 SNRNP48 SNTB2 SNTG1 SNX18 SNX25 SNX5 SP8 SPACA9 SPATA2L SPATA31H1 SPATA33 SPCS3 SPIDR SPIRE2 SPRED3 SPRY4 SRL SRRM1 SRRM3 SRRM4 SRRT SRSF9 SRY SSBP3 SSPN SSR1 STAC3 STARD13 STARD4 STARD8 STAT1 STAT5A STC1 STEAP2 STK17B STK26 STK40 STMN1 STMN3 STON1 STX16 STX18 SURF2 SUSD1 SV2C SVIL SYBU SYN1 SYN3 SYNJ2 SYNPO SYP SYS1 SYT11 SYT13 SYT3 SYT5 SYTL2 TACC1 TAF1D TAFA2 TAFA4 TAMALIN TARS3 TBX1 TCERG1 TCF4 TCF7 TCTA TECR TEF TENM2 TERF1 TERF2 TEX261 TEX264 TFPI TFPI2 TGFB1 TGFB2 TGFBR3 THBS2 THEMIS2 THNSL2 TIGD3 TLE1 TLK1 TMED7-TICAM2 TMEM121B TMEM132D TMEM145 TMEM150C TMEM158 TMEM164 TMEM168 TMEM198 TMEM222 TMEM39A TMEM41B TMEM54 TMEM64 TMEM87A TMEM87B TMLHE TMSB4Y TMX3 TNFSF9 TNNI1 TOB1 TOLLIP TOMM20 TOX2 TPCN1 TPD52 TPM2 TPSG1 TRAF5 TRHDE TRIM16 TRIM22 TRIM62 TRIM67 TRPC1 TSHZ3 TSLIG3A TSNARE1 TSPAN12 TSPYL2 TTC12 TTC34 TUBA1A TUBB3 TUSC1 TWF1 TWSG1 UACA UBAP2L UBE2H UBE2O UBE2Q1 UBQLN4 UBTF UCK1 UCP2 UGCG UNC5C USP18 USP45 USP9X UTRN UTY VAMP4 VANGL2 VEGFA VGF VGLL3 VMA12 VPS36 VSTM2L VSTM4 VTCN1 VTI1B WARS1 WDR25 WDR73 WIPF1 WIPI1 WLS WNT9B WRN WSCD1 WWP1 WWP2 XPNPEP3 YDJC ZACN ZBTB12 ZC3HAV1 ZCCHC24 ZDHHC16 ZFAND1 ZFAND3 ZFHX2 ZFHX4 ZFP36L2 ZFP41 ZGRF1 ZIC1 ZIC4 ZMIZ2 ZNF114 ZNF121 ZNF132 ZNF226 ZNF253 ZNF266 ZNF277 ZNF331 ZNF425 ZNF438 ZNF449 ZNF451 ZNF469 ZNF48 ZNF480 ZNF521 ZNF528 ZNF558 ZNF619 ZNF665 ZNF672 ZNF680 ZNF696 ZNF703 ZNF709 ZNF71 ZNF771 ZNF804A ZNF880 ZNHIT2 ZNRF3 ZXDC
Column: 41380_2022_1909_MOESM8_ESM.xlsx-across-group_Li-treated-Unnamed_1

Paper: PMC11078741 (part 2 of 4)
